Paper: PMC13669193 (part 1 of 2)
Gene lists read by software from the paper's tables and supplementary files (Rummagene). Names were converted to human gene symbols, whatever the organism studied; row order is not kept.

Column: Supplementary_file_1.xlsx-PS1E280A_DEGs-Unnamed_0
Genes (2289): A2M, A2ML1, A4GALT, ABCA1, ABCA13, ABCA4, ABCA8, ABCC1, ABCC2, ABCC3, ABCC6, ABCD2, ABHD4, ABHD6, ABLIM1, ABRACL, ABTB1, ACHE, ACKR3, ACOX2, ACSBG1, ACSM3, ACSS3, ACTA2, ACTC1, ACTG2, ACTN1, ACTN4, ACTR3C, ACVR1C, ACY1, ADA, ADA2, ADAM9, ADAMTS1, ADAMTS12, ADAMTS16, ADAMTS17, ADAMTS19, ADAMTS3, ADAMTSL2, ADAMTSL3, ADAMTSL4, ADCY7, ADGRA1, ADGRE5, ADGRG6, ADGRL3, ADGRL4, ADM, ADORA2B, ADRA1D, ADRA2A, ADRA2C, AFAP1L1, AFDN, AFP, AGPAT2, AHI1, AJUBA, AK4, AK7, AK8, AKAIN1, AKAP14, AKAP19, AKR1B10, AKT3, ALCAM, ALDH1A1, ALDH1A2, ALDH3B1, ALK, ALPK1, ALPK2, ALPL, ALS2CL, AMBN, AMIGO2, AMPH, AMZ1, ANGPTL4, ANGPTL6, ANK1, ANKRD1, ANKRD29, ANKRD44, ANKRD45, ANKRD55, ANKRD6, ANKRD65, ANO1, ANO4, ANP32A, ANXA1, ANXA11, ANXA2, ANXA3, ANXA4, ANXA5, ANXA6, AOPEP, AP1AR, APLNR, APOBEC3B, APOBEC3C, APOBEC3F, APOC1, APOL2, APOL6, AQP3, AQP7, AR, ARHGAP10, ARHGAP22, ARHGAP25, ARHGAP26, ARHGAP29, ARHGAP31, ARHGAP44, ARHGAP45, ARHGAP6, ARHGDIB, ARHGEF25, ARHGEF37, ARID5B, ARL4A, ARL4C, ARL4D, ARNT2, ARPC1B, ARPP21, ARRB1, ARSF, ARSI, ARSJ, ASB2, ASIC1, ASL, ASPDH, ASPM, ASS1, ASTN2, ATAD3C, ATAD5, ATF3, ATP10A, ATP10B, ATP13A4, ATP2A1, ATP2A3, ATP2B2, ATP2B3, ATP8A1, ATP8B1, AUTS2, AVPR1B, AXL, AZGP1, B2M, B3GAT1, B3GAT2, B3GLCT, B3GNT2, B4GALNT3, B4GALT1, BACE2, BACH2, BAG3, BAIAP2L1, BAIAP2L2, BAIAP3, BAMBI, BARX1, BATF3, BBOX1, BCAM, BCAR3, BCAT1, BCL11A, BCL11B, BCL2L14, BCL2L15, BCL2L2-PABPN1, BCL3, BCL6, BCL7A, BEAN1, BEND4, BHLHA15, BHLHE22, BHLHE40, BHLHE41, BIN1, BLVRB, BMP3, BMP7, BMP8A, BMP8B, BNC2, BOK, BOLA2B, BST1, BTN3A2, BTN3A3, C12orf75, C15orf62, C1QL3, C1QL4, C1QTNF1, C1QTNF5, C1QTNF6, C1QTNF7, C1S, C1orf115, C1orf54, C2, C21orf58, C22orf42, C3orf52, C4B, C4B_2, C5orf46, C5orf63, C6orf132, C6orf141, C6orf15, C7orf57, C8orf48, CA14, CA2, CABLES1, CABP1, CABP7, CACNA1A, CACNA1E, CACNA1I, CACNA1S, CACNA2D1, CACNA2D2, CADPS2, CALB1, CALB2, CALCRL, CALD1, CALHM5, CALR, CAMK2N2, CAMKV, CAP2, CAPN14, CAPN2, CAPN6, CARD10, CARD11, CARD6, CARTPT, CASP1, CASP4, CASP8, CASS4, CAST, CASTOR1, CAV1, CAV2, CAVIN1, CAVIN2, CAVIN3, CAVIN4, CBFA2T3, CBLN1, CBLN2, CBR3, CCDC14, CCDC159, CCDC169, CCDC171, CCDC188, CCDC80, CCDC86, CCDC88C, CCKBR, CCL2, CCN1, CCN2, CCND1, CCND2, CCNG2, CCNO, CCR7, CCSAP, CD101, CD151, CD248, CD274, CD40, CD44, CD55, CD59, CD63, CD74, CD9, CD93, CD99, CDC42EP1, CDC42EP5, CDC7, CDCA7, CDCA7L, CDCP1, CDH1, CDH10, CDH11, CDH15, CDH22, CDH23, CDH3, CDH5, CDH6, CDH7, CDH8, CDHR1, CDHR3, CDK18, CDK19, CDK6, CDKL5, CDKN1A, CDKN1C, CDKN2A, CDKN2B, CDON, CEBPB, CEBPD, CECR2, CELF2, CENPH, CENPU, CENPV, CEP15, CEP152, CEP162, CEP85L, CERS2, CFAP157, CFAP221, CFAP298-TCP10L, CFAP70, CFB, CGN, CGNL1, CHAC1, CHCHD5, CHI3L1, CHN1, CHODL, CHPF, CHPF2, CHRDL1, CHRM1, CHRM3, CHRM4, CHRNA1, CHRNA4, CHRNA5, CHRNA9, CHRNB4, CHRND, CHRNE, CHST15, CHST3, CHST7, CHST9, CIB1, CIITA, CIMAP3, CITED4, CKAP4, CLCF1, CLCN4, CLDN1, CLDN2, CLDN3, CLDN4, CLDN6, CLEC18B, CLEC18C, CLEC19A, CLIC1, CLIC5, CLIC6, CLMP, CMKLR2, CMPK2, CMTM7, CMTM8, CNGB1, CNIH2, CNIH3, CNKSR2, CNN1, CNN2, CNN3, CNRIP1, CNTLN, CNTN6, CNTNAP2, COL10A1, COL14A1, COL18A1, COL19A1, COL26A1, COL28A1, COL4A1, COL4A2, COL4A4, COL5A2, COL8A1, COL8A2, COL9A1, COLGALT2, COLQ, COMP, CORO2B, CORO7-PAM16, COX6B2, CP, CPA4, CPEB1, CPEB2, CPLX2, CPLX4, CPM, CPNE2, CPNE6, CPNE8, CPQ, CPS1, CPT1A, CPVL, CPZ, CRABP2, CRACDL, CRACR2B, CRB1, CREB3L1, CREB3L2, CREB5, CRHBP, CRHR2, CRIM1, CRISPLD1, CRYAB, CRYM, CSF1, CSF1R, CSPG4, CSRP1, CSRP2, CTHRC1, CTSA, CTSD, CTSH, CTSL, CTSO, CTSZ, CTTNBP2, CX3CL1, CXCL14, CXCL16, CXCL8, CXXC4, CYB5R2, CYBA, CYP26A1, CYP27A1, CYP2J2, CYP2S1, CYRIA, CYSRT1, CYSTM1, CYTIP, DAB1, DAB2, DACH1, DCBLD1, DCBLD2, DCC, DCDC2, DCT, DDC, DDIT3, DDIT4L, DDN, DDR2, DDX60L, DENND11, DENND2B, DEPDC1B, DES, DGKA, DGKK, DHH, DIO3, DIPK2A, DIRAS3, DISP3, DIXDC1, DKK2, DKK3, DLG2, DLGAP1, DLK1, DLK2, DLX1, DLX2, DLX3, DLX5, DLX6, DMRT3, DMRTA2, DNAH1, DNAI3, DNAJC12, DNAJC22, DNAJC3, DNAJC5B, DNLZ, DOCK10, DOCK2, DOCK5, DOCK6, DOCK9, DOK6, DOP1B, DPP4, DPPA4, DPY19L2, DPYD, DRAM1, DRC1, DRC3, DRD1, DRD2, DRD3, DSCAML1, DSP, DTX3L, DUS4L-BCAP29, DUSP15, DUSP4, DUSP6, DYNC1I1, DYRK2, DYRK4, DYSF, E2F2, ECE1, ECEL1, ECM1, ECM2, EDN1, EDNRB, EFCAB3, EFEMP1, EFEMP2, EFHD1, EFNA3, EFNB2, EFS, EGR1, EGR2, EGR3, EGR4, EHD2, EHD4, EIF4E3, ELAPOR1, ELF4, ELFN1, ELFN2, ELK3, ELMO1, ELOVL1, ELOVL3, EMB, EMID1, EMILIN1, EML1, EML6, EMP1, EMP3, EMX1, EMX2, EN1, ENDOD1, ENG, ENKUR, ENO3, ENO4, ENPP1, ENPP2, ENTPD2, ENTREP1, EOGT, EOMES, EPAS1, EPB41L3, EPB41L4B, EPCIP, EPHA2, EPHA5, EPHA7, EPHB3, EPHX1, EPHX4, EPOP, EPS8, EPSTI1, ERAP1, ERBB3, EREG, ERG, ERICH2, ERICH3, ERP27, ERV3-1-ZNF117, ESCO2, ESYT1, ETFB, ETS1, ETS2, ETV5, ETV7, EVA1A, EVA1B, EVA1C, EXOC3L2, EXTL1, EYA1, EYA4, EYS, EZH2, EZR, F11R, F13A1, F2RL1, F3, FABP3, FABP6, FADS3, FAH, FAM110A, FAM124A, FAM133A, FAM13A, FAM149A, FAM163B, FAM181A, FAM221A, FAM222A, FAM227A, FAM234A, FAM24B, FAM43A, FAM47E, FAM78B, FAM89A, FANK1, FAT1, FAT2, FAT3, FAT4, FBLN5, FBN2, FBN3, FBXO27, FBXO6, FCGR2A, FCGRT, FCRL3, FERMT1, FEZF2, FGD4, FGD5, FGF10, FGF19, FGF3, FGF5, FGF8, FGFR1, FGFR2, FGFR3, FGGY, FHL2, FHL3, FILIP1L, FKBP10, FKBP5, FLI1, FLNA, FLNB, FLNC, FLRT3, FLVCR2, FMN1, FMOD, FN1, FNDC3B, FOLH1, FOLR1, FOS, FOSB, FOSL1, FOSL2, FOXC2, FOXD1, FOXD3, FOXG1, FOXL1, FOXN2, FOXN4, FOXO1, FOXO6, FOXP2, FOXS1, FREM2, FRMD3, FRMD4B, FRMD7, FSCN2, FSD1L, FST, FSTL1, FSTL3, FSTL5, FTL, FUCA2, FUT1, FUT9, FXYD1, FXYD5, FXYD7, FYB2, FZD4, FZD5, FZD6, FZD8, G0S2, G6PC3, GABRE, GABRG2, GABRG3, GADD45B, GAL, GAL3ST4, GALNT10, GALNT12, GALNT13, GALNT17, GALNT18, GALNT2, GALNT5, GALNT6, GAREM1, GAS1, GAS2, GAS7, GASK1B, GATA2, GBE1, GBP1, GBP2, GCA, GCH1, GCHFR, GDA, GDF15, GDF6, GDF9, GDPD2, GDPD3, GEM, GFRA1, GGN, GGT5, GGTA1, GJA1, GJC1, GLB1, GLCCI1, GLCE, GLI1, GLI3, GLIPR1, GLIPR2, GLIS3, GLMP, GLP1R, GLRA3, GLRX, GM2A, GMPR, GNA14, GNG11, GNS, GOLGA8O, GPC5, GPD1, GPD1L, GPER1, GPM6A, GPNMB, GPR12, GPR139, GPR156, GPR17, GPR176, GPR183, GPR22, GPR27, GPR3, GPR37L1, GPR39, GPR50, GPR63, GPRASP3, GPRC5A, GPRC5C, GPX1, GPX3, GPX8, GRAMD2B, GREB1, GREB1L, GREM1, GREM2, GRHL3, GRIA3, GRIA4, GRIK2, GRIK4, GRIN2D, GRK1, GRM2, GRM4, GRN, GRPR, GRTP1, GSC, GSN, GSTM2, GSTO1, GSX2, GUCY1A1, GUCY1B1, GYG1, GYG2, GYPC, H2AC20, H2AJ, H2BC21, H4C12, HABP2, HACD4, HAP1, HAPLN1, HBEGF, HDC, HECA, HECW1, HECW2, HERC3, HERPUD1, HES2, HES7, HEXB, HEY1, HEY2, HFE, HGFAC, HHEX, HIBADH, HIC1, HIF3A, HLA-A, HLA-B, HLA-C, HLA-DMA, HLA-DPA1, HLA-DPB1, HLA-DRA, HLA-DRB1, HLA-DRB4, HLA-E, HLF, HMGA2, HMGB2, HMGCL, HMGCLL1, HMOX1, HMX3, HOXB2, HOXB3, HOXB4, HOXB5, HOXB6, HOXB9, HPCA, HPD, HR, HRC, HRCT1, HRH1, HRH2, HRH3, HSD17B14, HSD17B3, HSD3B7, HSPA12A, HSPA5, HSPA6, HSPB8, HTR1D, HTR2A, HTR2C, HTRA1, HYLS1, ICAM1, ID1, ID2, ID3, IER2, IER3, IER5L, IFFO2, IFI16, IFI27L2, IFI35, IFIT2, IFIT3, IFITM1, IFITM2, IFITM3, IGF1, IGF2, IGFBP3, IGFBP6, IGFBP7, IGFBPL1, IGSF1, IGSF21, IGSF3, IGSF5, IGSF9, IKBKE, IKZF2, IL10RA, IL11, IL13RA1, IL13RA2, IL15RA, IL17RB, IL17RC, IL18, IL1A, IL1R1, IL1RAP, IL1RAPL2, IL32, IL33, IL4R, IL6R, IL7R, ILDR2, ILK, INPP4B, INPP5D, INPP5J, INSM2, INSYN2B, INTS6L, IPCEF1, IQANK1, IQCH, IRAG1, IRAK2, IRAK3, IRF5, IRS4, IRX1, IRX2, IRX3, IRX5, ISG15, ISL1, ISLR, ISM2, ITGA11, ITGA2, ITGA3, ITGA4, ITGA5, ITGA7, ITGB1, ITGB3, ITGB4, ITGB5, ITIH3, ITIH5, ITM2C, ITPKB, ITPR2, ITPR3, ITPRID2, ITPRIPL2, IVNS1ABP, JAG1, JPH1, JPH2, JUN, KANK1, KANK2, KAT6B, KAZN, KBTBD11, KCNAB3, KCNE1, KCNE4, KCNF1, KCNG1, KCNH1, KCNH3, KCNH7, KCNIP1, KCNIP3, KCNIP4, KCNJ12, KCNJ2, KCNJ4, KCNJ8, KCNK13, KCNK15, KCNK6, KCNN1, KCNN4, KCNQ3, KCNQ5, KCNS3, KCNT2, KCNV1, KCTD6, KDELR3, KDR, KIAA0408, KIF12, KIF15, KIF19, KIF1C, KIF26A, KIF26B, KISS1R, KIT, KLF14, KLF2, KLF4, KLF5, KLHDC7A, KLHDC9, KLHL13, KLHL14, KNCN, KNDC1, KNL1, KREMEN2, KRT14, KRT17, KRT18, KRT19, KRT222, KRT7, KRT8, KRT80, KRT81, LAMA3, LAMA4, LAMB1, LAMB2, LAMB3, LAMC1, LAMP1, LAMP3, LARGE2, LATS2, LAYN, LBX1, LCA5L, LCNL1, LCOR, LCORL, LCTL, LDB3, LDHD, LEF1, LEFTY2, LENG9, LGALS1, LGALS3, LGALS3BP, LGI1, LGI2, LGMN, LGR4, LGR5, LHFPL3, LHFPL6, LHX2, LHX4, LHX6, LHX8, LHX9, LIF, LIMA1, LIMS2, LIN7A, LIN9, LINGO2, LIPA, LIPH, LMCD1, LMF1, LMNA, LMNB1, LMO1, LMO2, LMO3, LMO7, LMOD1, LOC102723996, LOC105377805, LOC107987269, LOC112267992, LOXL1, LOXL4, LPAR1, LPAR5, LPCAT2, LPL, LPP, LRATD1, LRP10, LRP1B, LRP2, LRRC1, LRRC3B, LRRC46, LRRC4C, LRRC7, LRRC8C, LRRN4CL, LRRTM4, LRTM2, LSR, LTBP2, LTK, LY6G5C, LYPD1, LYRM7, MAB21L2, MACROD2, MAF, MAFF, MAGEB17, MAGEL2, MAGT1, MAL, MALL, MALRD1, MAMDC2, MAML2, MAMSTR, MAN1A1, MAOB, MAP1LC3C, MAP3K5, MAP3K6, MAP3K7CL, MARCHF11, MARCHF3, MARCHF4, MAS1, MASP1, MATN1, MATN2, MATN3, MB, MBNL2, MBP, MBTD1, MCAM, MCC, MCHR1, MCTP1, MCTP2, MDFI, MDK, MEF2C, MEIS2, MEST, MET, METRN, METRNL, MFAP5, MGAT4A, MGLL, MGP, MGST2, MICA, MICAL2, MICALL2, MICB, MICOS10-NBL1, MICOS13, MID2, MITF, MKX, MLIP, MLPH, MME, MMEL1, MMP1, MMP10, MMP14, MMP15, MMP19, MMP2, MMP28, MMP7, MMP9, MMRN1, MMS22L, MOB3B, MOB3C, MOCOS, MORN3, MOV10L1, MOXD1, MPP3, MPPED1, MPPED2, MPZ, MRC2, MROH6, MRPL33, MSC, MSN, MSRA, MSX1, MT1E, MT2A, MTHFD2, MTMR11, MUC1, MVP, MX1, MX2, MXRA7, MXRA8, MYADM, MYB, MYC, MYCL, MYCN, MYDGF, MYH3, MYH7, MYH9, MYL11, MYL12A, MYL4, MYL6, MYL9, MYLK, MYO1C, MYO1E, MYO5B, MYOF, MYOG, MYOM1, MYOM2, MYOZ2, MYRIP, MYT1L, NAALAD2, NAB1, NABP1, NACC2, NAGA, NAGLU, NALCN, NANOS1, NAPEPLD, NBEA, NCAPG, NCCRP1, NCEH1, NCF2, NCKAP5, NDST3, NDUFAF8, NEB, NECTIN2, NEDD4, NEDD4L, NEFH, NEK6, NEK8, NELL2, NES, NETO1, NEU1, NEURL1B, NEUROD1, NEUROD2, NEUROD4, NEUROD6, NEUROG1, NEUROG2, NEXN, NFATC1, NFATC2, NFIA, NFIB, NFIL3, NFKB2, NFKBIZ, NGEF, NGF, NHERF1, NHERF2, NHLH1, NHSL1, NHSL2, NIBAN1, NINJ1, NIPA1, NIPAL2, NIPAL3, NIPAL4, NKAIN3, NKX2-1, NKX2-5, NKX3-2, NKX6-1, NLGN1, NLRC5, NMB, NMI, NMNAT3, NMRK1, NNMT, NOMO1, NOMO2, NOMO3, NOX4, NOXA1, NPAS1, NPAS4, NPC2, NPHP1, NPM3, NPPA, NPTX1, NPTX2, NPVF, NPY, NPY2R, NPY4R, NR2F2, NR3C1, NR4A3, NR5A2, NRGN, NRIP3, NRK, NRN1, NRP1, NRP2, NRXN3, NSMF, NT5E, NTN1, NTN4, NTNG1, NTRK3, NTS, NTSR1, NUAK2, NUCB1, NUDT8, NUPR1, NXPH1, NXPH2, NXPH4, NYAP2, OAS3, OAZ3, OBSCN, OCA2, OLFML2A, OLFML2B, OMD, ONECUT1, ONECUT3, OPCML, OR5M8, ORAI3, OSBPL10, OSGIN1, OSMR, OSTN, OTOGL, OTP, OTX1, OTX2, OVCH1, OVCH2, OXCT2, P2RX4, P2RX6, P2RX7, P3H1, P3H2, P3H3, P3H4, P4HA3, P4HB, PABPC5, PABPN1L, PADI2, PAIP2B, PALLD, PALM2AKAP2, PAMR1, PAPLN, PAPPA, PAPPA2, PAPSS2, PARP10, PARP12, PARP14, PARVA, PAWR, PAX2, PAX6, PBX3, PCDH10, PCDH12, PCDH18, PCDH20, PCDH7, PCDHA12, PCDHA13, PCDHA2, PCDHA7, PCDHGB5, PCDHGC5, PCED1B, PCK1, PCK2, PCOLCE, PCP4, PCSK2, PDE10A, PDE1A, PDE2A, PDE3B, PDE6B, PDE7B, PDGFA, PDGFB, PDGFD, PDGFRB, PDIA4, PDIA5, PDLIM2, PDLIM5, PDLIM7, PDPN, PDZRN3, PEAR1, PEDS1-UBE2V1, PEG10, PEG3, PELI2, PGAM2, PGCKA1, PGM5, PHACTR3, PHF24, PHIP, PHLDA2, PHLDA3, PHYHIP, PI15, PID1, PIEZO1, PIEZO2, PIF1, PIGT, PIK3AP1, PIK3C2B, PIP5K1B, PIPOX, PITPNC1, PITPNM3, PKP1, PLA2G15, PLA2G5, PLAAT3, PLAU, PLB1, PLBD1, PLCB1, PLCD3, PLCD4, PLCL2, PLD3, PLD5, PLEC, PLEKHA4, PLEKHA7, PLEKHG6, PLEKHH2, PLGLB1, PLIN4, PLIN5, PLLP, PLN, PLOD1, PLOD2, PLOD3, PLP1, PLPP1, PLPP2, PLPP4, PLPPR1, PLPPR5, PLS3, PLTP, PLXNA2, PLXNB3, PMAIP1, PMEL, PMP2, PMP22, PNMA5, PNOC, PODNL1, PODXL, POLD4, POLR2L, POPDC3, POU3F1, PPARGC1B, PPEF1, PPFIA4, PPIB, PPIC, PPL, PPM1J, PPM1L, PPM1N, PPP1R16B, PPP1R17, PPP1R1B, PRDM1, PRDM12, PRDM13, PRDM8, PRELID3A, PREX2, PRICKLE2, PRKAA2, PRKCB, PRKCG, PRKCH, PRKG2, PRKX, PRLHR, PRND, PRNP, PROKR2, PROS1, PRPH, PRR18, PRR5L, PRSS12, PRSS23, PRTG, PRXL2C, PSAP, PSD3, PSD4, PSEN2, PSMB10, PSMB8, PSMB9, PTCHD4, PTGDS, PTGFR, PTGS2, PTH2R, PTPMT1, PTPN14, PTPRB, PTPRE, PTPRH, PTPRT, PTPRU, PUS7, PWWP3B, PXDC1, PXDNL, PXN, PYCR1, QPCT, QPCTL, QPRT, QTMAN, RAB11FIP1, RAB13, RAB20, RAB26, RAB31, RAB32, RAB34, RAB38, RAB3D, RAB3IL1, RAB43, RAG1, RALGAPA2, RAMP1, RAPGEF3, RARB, RASAL1, RASD2, RASEF, RASGEF1B, RASGEF1C, RASGRF2, RASGRP2, RASL11A, RASSF3, RASSF4, RASSF5, RASSF8, RAX, RBFOX1, RBFOX3, RBM43, RBM47, RBMS1, RBP1, RBPMS, RCAN2, RCOR2, RCVRN, REC8, RELB, RENBP, REPS2, RERG, RET, RFLNB, RFTN1, RGL3, RGPD2, RGR, RGS11, RGS3, RGS4, RGS5, RGS7, RGS9, RHBDF1, RHBDL3, RHCG, RHOC, RHOD, RHOH, RIC3, RILP, RIMS2, RIN1, RIN3, RIPOR2, RLBP1, RNASEH2B, RND1, RND2, RND3, RNF112, RNF125, RNF135, RNF144B, RNF175, RNF182, RNF212, ROBO2, RORB, RPE65, RPS6KA4, RPS6KA5, RRAD, RRAS, RRBP1, RREB1, RSPH1, RTKN, RTN4RL1, RTN4RL2, RTP1, RTP5, RUBCNL, RUMY3, RUNX1, RUNX1T1, RUNX2, RYR1, RYR2, S100A10, S100A11, S100A13, S100A16, S100A2, S100A6, S100B, S1PR2, S1PR3, SACK1G, SAMD11, SAMD4A, SAMD5, SAMD9L, SARDH, SAT1, SATB1, SAXO6, SBK2, SCARF2, SCG2, SCML2, SCN1A, SCN9A, SCPEP1, SCRG1, SCRT2, SCTR, SCUBE1, SCUBE2, SDC1, SDC2, SDC4, SDSL, SEC24D, SELENOM, SELENOP, SEMA3B, SEMA3D, SEMA3F, SEMA4D, SEMA5A, SEMA7A, SERPINA3, SERPINB1, SERPINB2, SERPINB6, SERPINB8, SERPINE1, SERPINE2, SERPINF1, SERPINH1, SERPINI1, SERTAD1, SERTM2, SETD6, SETD9, SETMAR, SEZ6, SFRP1, SFRP4, SFT2D1, SGMS2, SGPP2, SGSH, SH2D4B, SH2D5, SH3BGR, SH3BP1, SH3BP4, SH3D19, SH3GL2, SH3RF2, SH3TC1, SHB, SHC1, SHD, SHE, SHFL, SHH, SHISA2, SHISA4, SHOX, SHOX2, SHROOM2, SHROOM4, SIAE, SIGIRR, SIL1, SIM1, SIM2, SIX1, SIX3, SKAP2, SKOR1, SLA, SLC10A3, SLC12A4, SLC12A8, SLC15A3, SLC16A3, SLC16A4, SLC17A6, SLC17A7, SLC17A8, SLC18A1, SLC18A2, SLC18A3, SLC1A2, SLC1A5, SLC20A2, SLC22A23, SLC22A4, SLC24A1, SLC24A2, SLC25A18, SLC25A21, SLC25A35, SLC25A43, SLC25A45, SLC26A11, SLC26A4, SLC29A1, SLC2A1, SLC2A12, SLC2A13, SLC2A14, SLC2A4RG, SLC32A1, SLC35D2, SLC35F4, SLC39A12, SLC39A8, SLC3A2, SLC44A3, SLC4A10, SLC4A11, SLC6A15, SLC6A20, SLC6A5, SLC7A10, SLC7A11, SLC7A2, SLC7A5, SLC7A8, SLC9A2, SLC9C2, SLCO2A1, SLCO4A1, SLCO5A1, SLFN11, SLFN12, SLFN13, SLFN5, SLIT2, SLITRK1, SLITRK6, SLX1B, SMAD6, SMAD7, SMAGP, SMARCA2, SMIM3, SMPD1, SMYD1, SNAI2, SNCA, SNCB, SNED1, SNTB1, SNTG1, SNX22, SNX32, SOCS1, SOCS2, SOCS3, SOD3, SORCS1, SORCS2, SORL1, SOSTDC1, SOX13, SOX14, SOX18, SOX3, SOX4, SOX5, SP140L, SP5, SP9, SPAG1, SPARC, SPATA20, SPATS2L, SPEF1, SPHK1, SPHKAP, SPIN2A, SPINT1, SPIRE1, SPMIP1, SPMIP6, SPNS2, SPOCD1, SPOCK2, SPON1, SPP1, SPRED3, SPRY1, SPRY2, SPRY4, SPTBN2, SPTBN5, SPTLC3, SPX, SQSTM1, SRPK3, SRPRA, SRPX2, SRXN1, SSBP2, SSC5D, SSPN, SSTR2, SSX2IP, ST18, ST3GAL1, ST6GAL2, ST6GALNAC2, ST6GALNAC3, ST6GALNAC5, ST8SIA4, STAP2, STARD13, STARD8, STAT3, STAT5A, STAT6, STBD1, STC1, STC2, STEAP1B, STEAP3, STING1, STK32A, STK32B, STOX1, STPG1, STRA6, STRIP2, STX11, SUGCT, SULF1, SULF2, SULT4A1, SUMF1, SUSD5, SUV39H2, SVEP1, SWI5, SYCE1L, SYDE2, SYN2, SYN3, SYNC, SYNDIG1, SYNE2, SYNJ2, SYNPO2, SYPL2, SYT12, SYT16, SYT17, SYT4, SYT6, SYTL2, SYTL3, SYTL5, TACSTD2, TAF5, TAFA2, TAGLN, TAGLN2, TAP1, TAP2, TAPBP, TARP, TBC1D1, TBC1D2, TBC1D30, TBC1D31, TBL1X, TBR1, TBX2, TC2N, TCERG1L, TCF4, TCN2, TDO2, TDRD12, TDRD9, TEK, TENM1, TENM2, TENM3, TENM4, TENT5B, TES, TESMIN, TEX26, TFAP2A, TFAP2C, TFPI, TFPI2, TGFB1, TGFB1I1, TGFB2, TGFB3, TGFBI, TGM2, THBS1, THBS2, THBS4, THEM4, THEMIS, THEMIS2, THNSL2, THRA, THRB, THSD4, THSD7A, TIAM2, TICRR, TIE1, TIFA, TIMP1, TIMP3, TIMP4, TINAGL1, TJP3, TKTL1, TLCD1, TLCD2, TLL2, TLN1, TLR3, TLR4, TM4SF1, TM4SF18, TMBIM1, TMC6, TMC8, TMCO4, TMED1, TMED7-TICAM2, TMED9, TMEFF2, TMEM100, TMEM102, TMEM108, TMEM109, TMEM131L, TMEM132B, TMEM132D, TMEM141, TMEM144, TMEM163, TMEM177, TMEM179B, TMEM200A, TMEM200B, TMEM214, TMEM215, TMEM229B, TMEM256, TMEM271, TMEM272, TMEM37, TMEM38B, TMEM45A, TMEM54, TMEM74, TMPRSS13, TMT1B, TNFAIP2, TNFAIP3, TNFRSF10C, TNFRSF10D, TNFRSF12A, TNFRSF1A, TNFRSF1B, TNFRSF21, TNFSF12, TNFSF15, TNFSF18, TNFSF9, TNK1, TNNC1, TNNC2, TNNI1, TNNT1, TNS3, TOGARAM2, TOMM34, TOP2A, TOP2B, TOX2, TP53I11, TP53I3, TPD52L1, TPK1, TPM1, TPM2, TPM4, TPP1, TPPP3, TPST2, TRAF3IP2, TRAIP, TRAM2, TRANK1, TRDMT1, TREX1, TRHDE, TRIB3, TRIM22, TRIM34, TRIM58, TRIP6, TRIQK, TRMT9B, TRPC3, TRPC4, TRPM8, TRPV4, TSC22D3, TSHZ2, TSPAN1, TSPAN10, TSPAN12, TSPAN2, TSPAN8, TSPAN9, TSPYL5, TTLL7, TTN, TUBA1C, TUBA3C, TUBA4A, TUBB6, TUFT1, TVP23A, TXK, TXLNB, TXNIP, TYMP, TZMP1, UAP1L1, UBA7, UBD, UBE2QL1, UBE2T, UBTD1, ULK4, UNC5A, UNC93B1, UPP1, USP49, USP53, UTRN, VAMP3, VAMP5, VASH2, VASN, VASP, VAT1L, VAX1, VCL, VEGFA, VGLL3, VIT, VLDLR, VMP1, VRK1, VSTM2B, VSX2, VWA5A, VWA5B1, VWA7, VWC2L, VXN, WDR1, WDR47, WFS1, WIPF1, WIPI1, WLS, WNK4, WNT4, WNT5A, WNT7A, WNT9A, WT1, WTIP, WWTR1, XBP1, XDH, XRCC2, YBX3, YIF1A, ZBTB18, ZBTB7B, ZBTB7C, ZCCHC24, ZDHHC13, ZDHHC23, ZEB2, ZFHX3, ZFP36, ZFP36L2, ZFPM2, ZFTA, ZIC4, ZMAT1, ZMAT4, ZMYND12, ZMYND15, ZNF100, ZNF107, ZNF112, ZNF229, ZNF233, ZNF253, ZNF285, ZNF296, ZNF467, ZNF469, ZNF493, ZNF503, ZNF521, ZNF528, ZNF551, ZNF560, ZNF605, ZNF677, ZNF682, ZNF785, ZNF829, ZNF852, ZNF860, ZNF891, ZNF92, ZNRF2, ZPLD1, ZSCAN2, ZYG11A, ZYX
